Paper: PMC8174773
Source: Rummagene, which extracts columns of genes from supplementary tables. Genes are given as human symbols even where the study used another organism, and not in the table's order.

Column: 00792-2020.nxml--Gene
Caption: From subjects who had PCD genetic testing (**table 4**)  Genetic and transmission electron microscopy (TEM) findings from eight subjects with primary ciliary dyskinesiaDNAH5ZMYND10CCDC40RSPH1DNAH11CCDC151
Genes (6): CCDC40 DNAH11 DNAH5 ODAD3 RSPH1 ZMYND10
